Gene lists read by software from the paper's tables and supplementary files (Rummagene). Names were converted to human gene symbols, whatever the organism studied; row order is not kept.

Genes (18): MTMR2, MTMR6, DUSP12, PTPDC1, PTPN4, MTMR9, PTPRS, DUSP22, DUSP23, DUSP14, PTPRR, PTPN23, PTPMT1, PTPN9, PTPN14, RHOD, PTPN11, DUSP7
Column: main.nxml--Human_ortholog
Caption: **Table 2**  Categories of silkworm PTPsIG, FN3RPTPβPTPRγRPTPN2PTPRRPTPRSPTPN4PTPN9PTPN14PTPN23SHP2RPTPκDUSP7PTEN_C2SSH-N, DEK_CPTP9Q22FYVEMTMR6MTMR9aMTMR2DUSP12DUSP13DUSP14DUSP22DUSP23bPTPMT1mRNA-capRHOD

Paper: PMC7124732
